Paper: PMC11686977 (part 1 of 3)
Source: Rummagene, which extracts columns of genes from supplementary tables. Genes are given as human symbols even where the study used another organism, and not in the table's order.

Column: 12967_2024_5960_MOESM9_ESM.xlsx-Sheet1-Supplementary_Table_4_The_co-precipitated_proteins_of_the_four_RORA_promoter_probes_P1_P2_P3_and_P4_and_beads
Genes (1763): A2ML1, AAAS, AAK1, AARS2, ABCB7, ABCD1, ABCD3, ABCE1, ABCF1, ABCF2, ABCF3, ABHD12, ABHD16A, ABI1, ABLIM3, ACACA, ACADM, ACADVL, ACIN1, ACOT8, ACSL3, ACSL4, ACTA1, ACTB, ACTBL2, ACTL6A, ACTL8, ACTN1, ACTN4, ACTR1A, ACTR2, ADAMTSL4, ADAR, ADCY1, ADD3, ADNP, AFDN, AFG3L2, AFTPH, AGGF1, AGK, AGO1, AGO2, AHCY, AHCYL1, AHNAK, AHR, AHSA1, AIFM1, AIMP1, AIMP2, AK6, AKAP4, AKAP8, AKAP8L, AKAP9, AKR7A2, ALB, ALDH18A1, ALDH1A3, ALDH2, ALDH3A2, ALDH4A1, ALDOA, ALG11, ALOX12B, ALYREF, ANAPC7, ANKLE2, ANKRD28, ANLN, ANP32A, ANP32B, ANP32E, ANXA1, ANXA11, ANXA2, ANXA4, ANXA5, ANXA7, ANXA8L1, AP2A1, AP2B1, AP2M1, AP3B1, AP3D1, AP3M2, AP3S1, APOBEC3F, APOL2, APP, AQR, ARCN1, ARF3, ARF4, ARF5, ARFGAP1, ARFGAP2, ARG1, ARHGAP27, ARHGEF1, ARHGEF11, ARHGEF17, ARHGEF6, ARPC2, ARPC3, ARPC4, ARPC5L, ARVCF, ASCC2, ASCC3, ASPH, ASS1, ATAD3A, ATAD3B, ATG3, ATN1, ATP1A1, ATP2A2, ATP5F1A, ATP5F1B, ATP5F1C, ATP5MF, ATP5PB, ATP5PO, ATXN2L, AUP1, AURKAIP1, AZGP1, B3GALT6, BAG2, BAG3, BAG4, BAIAP2, BCAR1, BCKDHA, BCKDK, BCLAF1, BCR, BDH1, BLMH, BMS1, BOP1, BPIFA1, BPIFB1, BRD9, BRIX1, BTF3, BUB3, BYSL, C1QBP, CACTIN, CAD, CALML3, CALU, CAMK2G, CAND1, CANX, CAPN1, CAPN2, CAPRIN1, CAPZA1, CAPZA2, CAPZB, CASK, CASP14, CAT, CAVIN1, CBX3, CBX8, CCAR1, CCAR2, CCDC106, CCDC124, CCDC174, CCDC175, CCDC47, CCDC50, CCDC6, CCDC80, CCN1, CCNK, CCNT1, CCT3, CCT4, CCT5, CCT6A, CCT7, CCT8, CD2BP2, CDC16, CDC23, CDC27, CDC37, CDC40, CDC42BPB, CDC42BPG, CDC42EP1, CDC42EP4, CDC5L, CDH1, CDH2, CDH3, CDK1, CDK11A, CDK13, CDK5RAP3, CDK9, CDKAL1, CDSN, CEBPZ, CELF1, CEP170, CEP85, CEPT1, CFAP20, CFL1, CGN, CHAMP1, CHCHD3, CHD2, CHD4, CHERP, CHLSN, CHMP4B, CIRBP, CISD1, CKAP4, CKAP5, CLASP2, CLCC1, CLINT1, CLK2, CLNS1A, CLPB, CLPTM1L, CLPX, CLTC, CLU, CMAS, CMSS1, CNN2, CNN3, CNOT1, CNOT12, CNOT2, CNOT3, CNOT9, CNP, COL5A1, COLGALT1, COMT, COPA, COPB1, COPE, COPG1, COQ8B, CORO1C, CORO2A, COX6C, CPA4, CPEB4, CPSF1, CPSF2, CPSF3, CPSF4, CPSF6, CPSF7, CPT1A, CRABP2, CRKL, CRTAP, CRYBG1, CSDE1, CSE1L, CSNK1A1, CSNK2A1, CSNK2B, CSRP1, CSTA, CSTF1, CSTF2, CSTF3, CTNNA1, CTNNB1, CTNNBL1, CTNND1, CTPS1, CTSB, CTSD, CTSH, CTSV, CTTN, CUX1, CWC25, CWF19L1, CYC1, CYFIP1, CYFIP2, DAP3, DARS1, DAZAP1, DBNL, DBR1, DBT, DCAF7, DCD, DCUN1D5, DCXR, DDB1, DDOST, DDRGK1, DDX1, DDX10, DDX17, DDX18, DDX21, DDX23, DDX24, DDX27, DDX28, DDX31, DDX39A, DDX39B, DDX3X, DDX41, DDX42, DDX46, DDX47, DDX49, DDX5, DDX50, DDX52, DDX56, DDX6, DECR1, DECR2, DEK, DERL1, DGKA, DHCR24, DHCR7, DHTKD1, DHX15, DHX16, DHX29, DHX30, DHX36, DHX38, DHX57, DHX8, DHX9, DIAPH3, DIDO1, DIMT1, DIRAS2, DKC1, DLAT, DLD, DLST, DMBT1, DNAH8, DNAJA1, DNAJA2, DNAJA3, DNAJB1, DNAJB11, DNAJB12, DNAJC1, DNAJC11, DNAJC16, DNAJC21, DNAJC9, DNM1, DOCK7, DPM1, DRG1, DSC1, DSC3, DSG1, DSG2, DSP, DST, DSTN, DUSP11, DVL2, DVL3, DYNC1H1, EBNA1BP2, EDC4, EEF1A1, EEF1A2, EEF1B2, EEF1D, EEF1E1, EEF1G, EEF2, EFHD2, EFTUD2, EGFR, EHD1, EHD2, EHD4, EIF1AX, EIF2AK2, EIF2B4, EIF2S1, EIF2S2, EIF2S3, EIF3A, EIF3B, EIF3CL, EIF3D, EIF3E, EIF3F, EIF3G, EIF3H, EIF3I, EIF3J, EIF3K, EIF3L, EIF3M, EIF4A1, EIF4A2, EIF4A3, EIF4B, EIF4E, EIF4E2, EIF4G1, EIF4G2, EIF4H, EIF5, EIF5AL1, EIF5B, ELAC2, ELAVL1, ELOA, ELOVL5, ELP1, EMC1, EMD, EMG1, EML4, ENO1, ENO2, EPB41L2, EPB41L4B, EPHA2, EPN1, EPN3, EPPK1, EPRS1, EPS15, EPS15L1, EPS8, ERAL1, ERBIN, ERC1, ERLIN2, ERP44, ESF1, ESRP1, ESS2, ESYT2, ETF1, EVPL, EWSR1, EXD2, EXOC4, EXOC7, EXOSC4, EXOSC5, EXOSC9, FAF1, FAF2, FAM120A, FAM20B, FAM50B, FARS2, FARSA, FASN, FASTKD2, FASTKD4, FAU, FBL, FBLL1, FBLN2, FBXO2, FEN1, FEZ2, FGD6, FHL2, FHOD1, FIP1L1, FKBP10, FKBP11, FKBP8, FKBP9, FLAD1, FLG, FLG2, FLII, FLNA, FLNB, FLNC, FMR1, FNBP1L, FNDC3B, FTSJ1, FTSJ3, FUBP1, FUBP3, FUS, FUT8, FXR1, G3BP1, G3BP2, GADD45GIP1, GALNT3, GALNT6, GANAB, GAPDH, GAPVD1, GAR1, GARS1, GART, GBF1, GCA, GCAT, GCC2, GCDH, GCLM, GCN1, GDI2, GFM1, GFPT1, GGCT, GIGYF2, GIPC1, GIT1, GLRX3, GLYR1, GMPPA, GMPS, GNAI2, GNAI3, GNB4, GNL1, GNL2, GNL3, GOLGA2, GOLGB1, GPATCH3, GPATCH8, GPRC5A, GPX4, GPX8, GRSF1, GRWD1, GSDMA, GSR, GTF2B, GTF2E1, GTF2E2, GTF2I, GTPBP1, GTPBP10, GTPBP4, H1-0, H1-1, H1-10, H1-3, H1-5, H2AC20, H2AC21, H2AZ2, H2BC18, H3-7, H4C1, HACD3, HADHA, HADHB, HAL, HARS1, HAX1, HBA1, HBB, HBS1L, HDAC1, HDAC6, HDGF, HDHD5, HDLBP, HEATR1, HELZ, HELZ2, HEXIM1, HFE, HGS, HLA-B, HLA-G, HMGB1, HNRNPA0, HNRNPA1, HNRNPA2B1, HNRNPA3, HNRNPAB, HNRNPC, HNRNPD, HNRNPDL, HNRNPF, HNRNPH1, HNRNPH2, HNRNPH3, HNRNPK, HNRNPL, HNRNPLL, HNRNPM, HNRNPR, HNRNPU, HNRNPUL1, HNRNPUL2, HOOK2, HP1BP3, HPR, HPRT1, HRNR, HS2ST1, HSD17B10, HSD17B12, HSD17B4, HSDL2, HSP90AA1, HSP90AB1, HSPA1B, HSPA2, HSPA5, HSPA6, HSPA8, HSPA9, HSPB1, HSPD1, HSPH1, HTATSF1, HYCC1, IARS1, IDH1, IDH2, IFT140, IGBP1, IGF2BP1, IGF2BP2, IGF2BP3, IK, ILF2, ILF3, IMMT, IMP3, IMPA2, IMPDH1, IMPDH2, INF2, IPO5, IPO7, IPO9, IQGAP1, IQGAP3, ISY1, ITGB4, IVNS1ABP, IWS1, JAK1, JCHAIN, JUP, KARS1, KHDRBS1, KHSRP, KIAA1217, KIAA2013, KIDINS220, KIF23, KIF2A, KIF2C, KIF3A, KIF3B, KIF4A, KIF5B, KIFAP3, KIFC1, KIRREL1, KLC1, KPNA2, KPNA3, KPNB1, KPRP, KRAS, KRR1, KRT1, KRT10, KRT13, KRT14, KRT15, KRT16, KRT17, KRT18, KRT19, KRT2, KRT20, KRT23, KRT3, KRT33B, KRT38, KRT4, KRT5, KRT6A, KRT6B, KRT7, KRT72, KRT77, KRT78, KRT8, KRT80, KRT84, KRT85, KRT86, KRT9, KTN1, L2HGDH, LAMA5, LAMB3, LAMC2, LAMP1, LAMP2, LAMTOR3, LARP1, LARP4, LARP4B, LARP7, LARS1, LASP1, LBR, LCN1, LCN15, LCN2, LDHA, LEMD2, LENG8, LGALS3BP, LGALS7, LGMN, LIG3, LIMA1, LIMD1, LIN7C, LLGL1, LMNA, LMNB1, LMNB2, LMO7, LNPK, LONP1, LOXL2, LPCAT1, LPGAT1, LPP, LRPPRC, LRRC47, LRRC59, LSG1, LSM12, LSM14A, LSM14B, LSR, LTF, LTV1, LUC7L3, LUZP1, LYAR, LYRM4, LYZ, MACROH2A1, MAGT1, MAIP1, MAP1B, MAP4, MAP4K3, MAP4K5, MAP7D1, MAPK1, MAPRE1, MAPRE3, MARS1, MAT2A, MATR3, MBOAT7, MCCC1, MCCC2, MCM2, MCM3, MCM4, MCM5, MCM6, MCM7, MCU, MDH2, MED15, MFAP1, MFN1, MGAT2, MGST2, MGST3, MICU1, MICU2, MISP, MKI67, MKRN2, MOGS, MOV10, MPHOSPH10, MRGBP, MRM2, MRPL1, MRPL11, MRPL13, MRPL14, MRPL15, MRPL16, MRPL18, MRPL19, MRPL2, MRPL20, MRPL21, MRPL22, MRPL23, MRPL24, MRPL27, MRPL28, MRPL3, MRPL32, MRPL33, MRPL37, MRPL38, MRPL39, MRPL4, MRPL40, MRPL41, MRPL43, MRPL44, MRPL45, MRPL47, MRPL48, MRPL53, MRPL54, MRPL57, MRPL58, MRPL9, MRPS10, MRPS11, MRPS12, MRPS14, MRPS15, MRPS16, MRPS17, MRPS18B, MRPS2, MRPS21, MRPS22, MRPS23, MRPS24, MRPS25, MRPS26, MRPS27, MRPS28, MRPS30, MRPS31, MRPS33, MRPS34, MRPS35, MRPS5, MRPS6, MRPS7, MRPS9, MRTO4, MSH6, MSI1, MSI2, MT-CO2, MTA2, MTCH1, MTCH2, MTCL1, MTDH, MTHFD1, MTIF2, MTOR, MTREX, MUC5B, MVP, MYBBP1A, MYH10, MYH14, MYH9, MYL12B, MYL6, MYL9, MYO1B, MYO1C, MYO1D, MYOF, NACA, NADK2, NAGK, NAMPT, NAP1L1, NAPG, NAT10, NCBP1, NCBP2, NCCRP1, NCEH1, NCKAP1, NCOA5, NCOR2, NDUFA10, NDUFA13, NDUFA5, NDUFA6, NDUFA9, NDUFB10, NDUFS1, NDUFS2, NDUFS3, NECTIN1, NELFB, NELFCD, NELFE, NEMF, NES, NF2, NFIC, NFS1, NHP2, NHSL3, NIFK, NIPSNAP1, NIPSNAP2, NKAP, NKAPD1, NKRF, NME1, NOA1, NOC2L, NOC3L, NOC4L, NOL10, NOL11, NOL6, NOLC1, NONO, NOP14, NOP16, NOP2, NOP53, NOP56, NOP58, NOP9, NOSIP, NPEPPS, NPLOC4, NPM1, NSFL1C, NSRP1, NSUN2, NSUN4, NSUN5, NTPCR, NUCB1, NUCB2, NUCLEOLIN, NUDT21, NUFIP2, NUMA1, NUMB, NUMBL, NUP155, NUP205, NUP214, NUP42, NUP93, NXF1, OAT, OCIAD1, OCIAD2, OCRL, OGDH, OPA1, OSBPL11, OSBPL3, OSBPL8, OSBPL9, OTUD4, P3H2, P3H3, P3H4, P4HA1, P4HB, PABPC1, PABPC4, PABPN1, PACSIN3, PADI2, PAIP1, PAK1IP1, PALLD, PALM2AKAP2, PALS1, PALS2, PANK4, PARD3, PARP1, PARS2, PATJ, PATL1, PAXBP1, PBXIP1, PC, PCBP1, PCBP2, PCCA, PCCB, PCF11, PCID2, PCK2, PCNA, PCYT1A, PDAP1, PDCD11, PDCD6IP, PDHB, PDHX, PDIA3, PDIA6, PDLIM1, PDLIM5, PDLIM7, PDS5A, PDS5B, PDXDC1, PES1, PEX1, PFDN2, PFKFB2, PFKM, PFKP, PGAM5, PGK1, PHAX, PHB1, PHB2, PHF6, PHGDH, PHLDB2, PI4KA, PICALM, PIGR, PIP, PKM, PKN2, PKP1, PKP2, PKP3, PKP4, PLD3, PLEC, PLEKHA5, PLEKHA6, PNN, PNPLA6, POF1B, POLD1, POLD3, POLDIP3, POLR1F, POLR1G, POLR2A, POLR2B, POLR2C, PON2, POP1, PPA1, PPA2, PPFIA1, PPFIBP1, PPHLN1, PPIA, PPIB, PPIH, PPIL2, PPIL4, PPL, PPM1G, PPME1, PPP1CA, PPP1CB, PPP1CC, PPP1R10, PPP1R12A, PPP1R13L, PPP1R18, PPP2CB, PPP2R1A, PPP4R1, PPP6C, PPP6R3, PQBP1, PRAF2, PRCC, PRDX1, PRDX2, PRDX4, PRDX6, PREB, PRKAA1, PRKACA, PRKAR2A, PRKCI, PRKCZ, PRKDC, PRKRA, PRMT1, PRMT5, PRORP, PRP4K, PRPF19, PRPF3, PRPF31, PRPF38A, PRPF4, PRPF40A, PRPF6, PRPF8, PRPS1, PRR4, PRRC2A, PRRC2B, PRRC2C, PRXL2A, PSMA2, PSMA3, PSMA4, PSMA5, PSMA6, PSMA7, PSMB3, PSMB5, PSMC1, PSMC2, PSMC3, PSMC4, PSMC5, PSMC6, PSMD10, PSMD2, PSMD3, PSMD4, PSME1, PSME3, PSPC1, PTBP1, PTBP3, PTCD1, PTCD3, PTGES, PTGES3, PTK2, PTPN1, PTPN13, PTPN14, PTPN6, PTPRF, PTRH2, PUF60, PUM1, PURA, PURB, PUSL1, PWP1, PXMP2, PXN, QARS1, QKI, QPCTL, RAB10, RAB11FIP1, RAB13, RAB14, RAB18, RAB1A, RAB2A, RAB31, RAB36, RAB5C, RAB6B, RAB8A, RABL3, RAC1, RAC2, RACGAP1, RACK1, RAD23B, RAE1, RAF1, RALA, RALB, RALY, RAMAC, RAN, RANBP1, RANBP2, RANGAP1, RAP1A, RAPGEF2, RARS1, RARS2, RAVER1, RBBP4, RBBP6, RBCK1, RBFOX2, RBM10, RBM12B, RBM14, RBM15, RBM17, RBM22, RBM25, RBM26, RBM27, RBM28, RBM3, RBM33, RBM39, RBM4, RBM42, RBM47, RBM4B, RBM5, RBM6, RBM7, RBMS1, RBMS2, RBMX, RBMXL1, RCC1L, RCC2, RCN1, RCN2, RDX, RECQL, REL, RELA, RFC1, RFC2, RFC4, RFC5, RHBDD2, RHEB, RHOT1, RHOT2, RIGI, RING1, RIOX1, RIOX2, RMDN3, RNASE7, RNF31, RNGTT, RNMT, RO60, RP2, RP9, RPA1, RPAP3, RPL10, RPL10A, RPL11, RPL12, RPL13, RPL13A, RPL14, RPL15, RPL17, RPL18, RPL18A, RPL19, RPL21, RPL22, RPL23, RPL23A, RPL24, RPL26, RPL26L1, RPL27, RPL27A, RPL28, RPL29, RPL3, RPL30, RPL31, RPL32, RPL34, RPL35, RPL35A, RPL36, RPL37A, RPL38, RPL39, RPL4, RPL5, RPL6, RPL7, RPL7A, RPL8, RPL9, RPLP0, RPLP1, RPLP2, RPN1, RPN2, RPP30, RPRD2, RPS10, RPS11, RPS12, RPS13, RPS14, RPS15, RPS15A, RPS16, RPS17, RPS18, RPS19, RPS19BP1, RPS2, RPS20, RPS21, RPS23, RPS24, RPS25, RPS26, RPS27, RPS27L, RPS28, RPS29, RPS3, RPS3A, RPS4X, RPS5, RPS6, RPS6KA4, RPS7, RPS8, RPS9, RPSA, RPTOR, RPUSD3, RRAS, RRBP1, RRP12, RRP15, RRP1B, RSL1D1, RTCA, RTCB, RTN3, RTRAF, RUVBL1, RUVBL2, S100A14, S100A16, S100A7, S100A8, S100A9, SACK1B, SACK1H, SAFB, SAFB2, SAMHD1, SARNP, SARS1, SARS2, SART1, SART3, SBSN, SCAF11, SCAMP3, SCCPDH, SCRIB, SCYL1, SDAD1, SDF4, SDHA, SDHB, SDR9C7, SEC11A, SEC13, SEC16A, SEC22B, SEC23A, SEC24C, SEC31A, SEC61A1, SEC61B, SEC62, SEC63, SELENOH, SEPTIN10, SEPTIN11, SEPTIN2, SEPTIN7, SEPTIN9, SERBP1, SERPINA12, SERPINB12, SERPINB3, SERPINB4, SERPINB7, SERPINH1, SET, SF1, SF3A1, SF3A3, SF3B1, SF3B2, SF3B3, SF3B4, SF3B6, SFN, SFPQ, SFSWAP, SFXN1, SGPL1, SH3BP4, SH3GL1, SKIC2, SLBP, SLC12A4, SLC16A1, SLC1A3, SLC1A5, SLC25A1, SLC25A10, SLC25A11, SLC25A12, SLC25A13, SLC25A17, SLC25A18, SLC25A24, SLC25A3, SLC25A35, SLC25A4, SLC25A5, SLC25A6, SLC27A4, SLC2A1, SLC39A7, SLC3A2, SLC4A1AP, SLIRP, SLU7, SLX9, SMAD2, SMARCA4, SMARCA5, SMARCB1, SMARCC2, SMARCE1, SMC1A, SMC2, SMCHD1, SMNDC1, SMU1, SND1, SNRNP200, SNRNP40, SNRNP70, SNRPA, SNRPA1, SNRPB, SNRPB2, SNRPD1, SNRPD2, SNRPD3, SNRPE, SNRPF, SNW1, SNX18, SNX27, SNX8, SNX9, SOD1, SON, SPATS2L, SPEN, SPOUT1, SPTAN1, SPTBN1, SPTLC1, SQSTM1, SRP14, SRP54, SRP68, SRP72, SRP9, SRPK1, SRPRA, SRPRB, SRRM1, SRRT, SRSF1, SRSF10, SRSF11, SRSF3, SRSF4, SRSF5, SRSF6, SRSF7, SRSF8, SRSF9, SSB, SSBP1, SSR1, SSR3, SSR4, STAM, STARD13, STARD9, STAT1, STAT2, STAT3, STAU1, STEEP1, STIM1, STK25, STK3, STK4, STON2, STRAP, STRBP, STT3A, STT3B, SUGP1, SUGP2, SUGT1, SUN2, SUPT16H, SUPT5H, SUPT6H, SUPV3L1, SYMPK, SYNCRIP, TADA2B, TAF15, TAP2, TAPBP, TARDBP, TARS2, TASOR, TAX1BP1, TBC1D5, TBK1, TBL1XR1, TBL2, TCERG1, TCOF1, TCP1, TDRKH, TECR, TFAM, TFAP2C, TFB2M, TFG, TFIP11, TFRC, TGM1, TGM2, TGM3, THBS1, THOC2, THRAP3, THUMPD3, TIA1, TIAL1, TIMM50, TINAGL1, TJP1, TJP2, TJP3, TKT, TLN1, TMCO1, TMED10, TMED3, TMEM126A, TMEM214, TMEM33, TMEM43, TMOD3, TMPO, TMTC3, TMX1, TNPO1, TNRC6A, TNRC6B, TNS3, TOE1, TOMM20, TOMM34, TOMM70, TOP1, TOP2A, TOP3A, TOR1AIP1, TOX4, TPI1, TPM1, TPM3, TPX2, TRA2A, TRA2B, TRIM25, TRIM26, TRIM28, TRIM29, TRIM32, TRIM4, TRIM41, TRIM56, TRIOBP, TRIP13, TRIP4, TRIP6, TRIR, TRMT10C, TRMT1L, TRMT2A, TRUB2, TSG101, TSLIG3A, TSLIG3B, TSR1, TST, TTC4, TTC7A, TUBA1B, TUBA1C, TUBA4A, TUBB, TUBB2A, TUBB3, TUBB4A, TUBB4B, TUBB6, TUBG1, TUFM, TWF1, TXN, U2AF2, U2SURP, UACA, UBA52, UBAC1, UBAP2, UBAP2L, UBE2L5, UBTF, UCHL5, UFD1, UFL1, UGDH, UGGT1, UGT1A4, UPF1, UPF2, UPF3B, UQCRC2, URGCP, USP10, USP11, USP14, USP5, USP7, USP9Y, UTP14A, UTP3, UTP4, UTRN, VAPA, VAPB, VARS1, VCL, VCP, VDAC1, VDAC2, VIM, VPS45, VPS4B, VRK2, VTN, WBP11, WBP4, WDCP, WDHD1, WDR1, WDR11, WDR3, WDR33, WDR36, WDR5, WDR75, WDR77, WDR82, WRNIP1, XAB2, XDH, XPO1, XRCC5, XRCC6, XRN1, XRN2, YAP1, YBX1, YBX3, YES1, YLPM1, YME1L1, YTHDC1, YTHDC2, YTHDF1, YTHDF2, YTHDF3, YWHAB, YWHAE, YWHAG, YWHAH, YWHAQ, YWHAZ, YY1, ZBTB43, ZC3H15, ZC3H18, ZC3H4, ZC3HAV1, ZCCHC8, ZFR, ZG16B, ZGPAT, ZNF185, ZNF326, ZNF622, ZNF638, ZNF787, ZRANB2

Column: 12967_2024_5960_MOESM9_ESM.xlsx-Sheet1-Unnamed_2
Genes (1623): A2M, AAAS, AARS2, AATF, ABCD1, ABCD3, ABCE1, ABCF1, ABCF2, ABCF3, ABHD12, ABHD16A, ABI1, ACACA, ACADM, ACADVL, ACOT8, ACP1, ACSL3, ACSL4, ACTB, ACTBL2, ACTC1, ACTL6A, ACTL8, ACTN1, ACTN2, ACTN4, ACTR1A, ADAMTSL4, ADAR, ADD1, ADD3, ADNP, AFDN, AFG3L2, AGGF1, AGK, AGPS, AHCY, AHCYL1, AHNAK, AHR, AHSA1, AIFM1, AIMP1, AIMP2, AKAP8, AKAP8L, ALB, ALDH18A1, ALDH3A2, ALDH4A1, ALKBH5, ALOX12B, ALYREF, ANAPC7, ANKLE2, ANKRD27, ANLN, ANP32A, ANP32B, ANP32E, ANXA1, ANXA11, ANXA2, ANXA7, ANXA9, AP2B1, APBB1, APLP2, APOBEC3D, APOL2, APOOL, ARCN1, ARF3, ARF4, ARFGAP1, ARFGAP2, ARG1, ARHGAP27, ARHGEF1, ARHGEF10, ARHGEF17, ARHGEF6, ARHGEF7, ARIH1, ARL1, ARL8A, ASCC2, ASCC3, ASPH, ASS1, ATAD3A, ATAD3B, ATG3, ATN1, ATP1A1, ATP2A2, ATP5F1A, ATP5F1B, ATP5F1C, ATP5MF, ATP5MG, ATP5PO, ATXN2L, AUP1, AZGP1, BABAM2, BAG2, BAG3, BAIAP2, BAIAP2L1, BCAR1, BCKDHA, BCKDHB, BCKDK, BCLAF1, BCR, BIRC3, BLMH, BPIFA1, BPIFB1, BRD9, BUB3, BUD31, BYSL, C1QBP, CACTIN, CAD, CALD1, CALML3, CALU, CAMK2G, CAND1, CANX, CAPN1, CAPN2, CAPNS1, CAPRIN1, CAPZA1, CAPZB, CAT, CAVIN1, CBX3, CCAR2, CCDC174, CCDC47, CCDC50, CCDC6, CCDC80, CCDC97, CCN1, CCT3, CCT4, CCT5, CCT6A, CCT7, CCT8, CDC16, CDC20, CDC27, CDC37, CDC42EP1, CDC42EP3, CDC42EP4, CDC5L, CDC73, CDH1, CDH2, CDH3, CDIPT, CDK11A, CDK2, CDK5RAP3, CDK9, CDKAL1, CDR2L, CDSN, CEBPZ, CEP170, CEP55, CEP85, CEPT1, CETN2, CFL1, CGGBP1, CHAF1A, CHAF1B, CHAMP1, CHCHD3, CHD2, CHD4, CHD8, CHERP, CHTF18, CIRBP, CKAP4, CKAP5, CLASP1, CLCC1, CLINT1, CLK2, CLNS1A, CLPB, CLPX, CLTC, CMAS, CNN2, CNN3, CNOT12, CNOT2, CNP, COL5A1, COMT, COPA, COPB1, COPB2, COPE, COPG1, COQ5, COQ8B, CORO1C, CORO2A, COX6C, CPSF6, CPSF7, CPT1A, CPVL, CRKL, CRTAP, CRTC1, CRTC2, CRYBG1, CSDE1, CSE1L, CSNK2A1, CSNK2B, CSRP1, CSTA, CSTF2T, CSTF3, CTNNA1, CTNNA2, CTNNB1, CTNNBL1, CTNND1, CTPS1, CTSB, CTSD, CTTN, CUL4A, CUX1, CYC1, CYFIP1, CYRIB, DAP3, DARS1, DAZAP1, DBN1, DBNL, DBT, DCAF7, DCD, DCUN1D5, DCXR, DDB1, DDOST, DDRGK1, DDX1, DDX17, DDX21, DDX23, DDX27, DDX39A, DDX3X, DDX41, DDX42, DDX47, DDX49, DDX5, DDX50, DDX52, DDX56, DDX6, DECR2, DEK, DGKA, DHCR24, DHRS7B, DHTKD1, DHX15, DHX16, DHX30, DHX36, DHX38, DHX8, DHX9, DIAPH3, DIMT1, DKC1, DLAT, DLD, DLST, DLX3, DNAH8, DNAJA1, DNAJA2, DNAJA3, DNAJB1, DNAJB11, DNAJB12, DNAJC10, DNAJC11, DNAJC16, DNAJC21, DNAJC9, DNM2, DNMT1, DOCK7, DPM1, DRAP1, DRG1, DSC1, DSG1, DSP, DTX3L, DUSP11, DVL3, DXO, DYNC1H1, DYNC2I1, E2F3, E2F6, EBNA1BP2, ECHS1, EDC3, EEF1A1, EEF1A2, EEF1B2, EEF1D, EEF1E1, EEF1G, EEF2, EEF2K, EFTUD2, EGFR, EHD1, EHD2, EHD4, EHF, EIF1AX, EIF2B4, EIF2S1, EIF2S2, EIF2S3, EIF3A, EIF3B, EIF3CL, EIF3D, EIF3E, EIF3F, EIF3G, EIF3H, EIF3I, EIF3J, EIF3K, EIF3L, EIF3M, EIF4A1, EIF4A2, EIF4A3, EIF4B, EIF4E, EIF4E2, EIF4G1, EIF4G2, EIF4H, EIF5, EIF5AL1, EIF5B, ELAVL1, ELF1, ELF2, ELOA, ELP1, EMC1, EMD, EML4, ENO1, EPB41L4B, EPN1, EPPK1, EPRS1, EPS15, EPS15L1, EPS8, EPS8L1, EPS8L2, ERAL1, ERAP2, ERBIN, ERC1, ERP44, ESF1, ESS2, ESYT2, ETF1, ETFB, ETV3, EWSR1, EXD2, EXOC4, EXOC6B, EXOSC2, FABP5, FAF1, FAF2, FAM120A, FAM50A, FARS2, FARSA, FASN, FASTKD2, FAT3, FAU, FBLN2, FBXO2, FEN1, FEZ2, FHL2, FIP1L1, FKBP11, FKBP8, FKBP9, FLAD1, FLG, FLG2, FLII, FLNA, FLNB, FLNC, FNBP1L, FNDC3B, FTSJ1, FTSJ3, FUBP1, FUBP3, FUS, FUT8, FXR1, FXR2, FYCO1, G3BP1, G3BP2, GALNT3, GANAB, GAPDH, GAPVD1, GAR1, GARS1, GART, GATA6, GCAT, GCDH, GCN1, GFM1, GFPT1, GIGYF1, GIGYF2, GIT1, GLRX3, GLT8D1, GLYR1, GNAI2, GNB4, GNL1, GNL3, GOLGA2, GOLPH3, GORASP1, GOSR2, GPATCH2L, GPATCH3, GPATCH8, GPKOW, GPX8, GRHL2, GRSF1, GRWD1, GSDMA, GSE1, GSR, GTF2B, GTF2E1, GTF2E2, GTF2H1, GTF2H2, GTF2I, GTPBP10, GTPBP4, GULP1, H1-0, H1-1, H1-10, H1-3, H1-5, H2AC20, H2AC21, H2AZ2, H2BC18, H4C1, HACD3, HADHA, HADHB, HAX1, HBA1, HBB, HBS1L, HDAC2, HDAC6, HDLBP, HECTD3, HELLS, HELZ, HEXIM1, HGS, HK2, HLA-B, HLTF, HMCES, HMGA1, HMGB1, HMGB2, HMGB3, HNRNPA0, HNRNPA1, HNRNPA2B1, HNRNPA3, HNRNPAB, HNRNPC, HNRNPD, HNRNPDL, HNRNPF, HNRNPH1, HNRNPH2, HNRNPH3, HNRNPK, HNRNPL, HNRNPM, HNRNPR, HNRNPU, HNRNPUL1, HNRNPUL2, HOOK2, HOXC12, HP1BP3, HRNR, HS2ST1, HSD17B10, HSD17B12, HSDL2, HSP90AA1, HSP90AB1, HSPA1B, HSPA2, HSPA5, HSPA8, HSPA9, HSPD1, HTATSF1, HYCC1, IARS1, IARS2, IDH2, IFI16, IGBP1, IGF2BP1, IGF2BP2, IGF2BP3, IGLL5, IK, ILF2, ILF3, ILK, IMPDH1, IMPDH2, INF2, IPO5, IPO7, IPO9, IQGAP1, IQGAP2, IQGAP3, ISY1, ITGB4, ITPKC, ITPR3, IVNS1ABP, JAK1, JUP, KDM1B, KHDRBS1, KHSRP, KIF16B, KIF22, KIF2A, KIF2C, KIF3A, KIF3B, KIF4A, KIF5B, KIFAP3, KNOP1, KPNA1, KPNA2, KPNA3, KPNA4, KPNB1, KPRP, KRAS, KRR1, KRT1, KRT10, KRT13, KRT14, KRT15, KRT16, KRT17, KRT18, KRT19, KRT2, KRT23, KRT3, KRT31, KRT33A, KRT36, KRT38, KRT4, KRT5, KRT6A, KRT6B, KRT7, KRT76, KRT77, KRT78, KRT79, KRT8, KRT80, KRT81, KRT82, KRT84, KRT85, KRT9, KTN1, L2HGDH, LAMB3, LAMC2, LARP1, LARP4, LARP4B, LARP7, LARS1, LASP1, LCLAT1, LCN1, LDHA, LEMD2, LGMN, LIG3, LIMA1, LIMCH1, LIN7C, LLGL1, LMNA, LMNB1, LMNB2, LMO7, LONP1, LOXL2, LPCAT1, LPCAT3, LPP, LRPPRC, LRRC47, LRRC59, LSG1, LSM12, LSM14A, LSM14B, LSR, LTF, LTV1, LUC7L2, LUZP1, LYAR, LYRM4, LYZ, MACF1, MAGT1, MAP1B, MAP1S, MAP4, MAP4K3, MAP4K4, MAP4K5, MAPK1, MAPRE1, MAPRE3, MARK2, MARS1, MAT2A, MATR3, MBOAT7, MCCC1, MCCC2, MCM2, MCM3, MCM4, MCM5, MCM6, MCM7, MCU, MDC1, MECP2, MED15, MFAP1, MFN2, MICU2, MISP, MKI67, MKRN2, MOGS, MORC2, MORF4L2, MPG, MPHOSPH10, MRPL11, MRPL13, MRPL14, MRPL15, MRPL16, MRPL19, MRPL20, MRPL21, MRPL22, MRPL24, MRPL28, MRPL3, MRPL33, MRPL37, MRPL38, MRPL39, MRPL4, MRPL40, MRPL41, MRPL43, MRPL44, MRPL45, MRPL46, MRPL47, MRPL48, MRPL49, MRPL54, MRPL58, MRPL9, MRPS10, MRPS11, MRPS12, MRPS14, MRPS17, MRPS18A, MRPS18B, MRPS2, MRPS21, MRPS22, MRPS23, MRPS24, MRPS25, MRPS26, MRPS27, MRPS28, MRPS30, MRPS31, MRPS33, MRPS34, MRPS35, MRPS5, MRPS7, MRPS9, MSH2, MSH3, MSH6, MSI1, MSI2, MT-CO2, MTCH1, MTCH2, MTCL1, MTDH, MTHFD1, MTHFD2, MTIF2, MTREX, MTX1, MYBBP1A, MYH14, MYH9, MYL12B, MYL6, MYL9, MYO1C, MYO1E, MYOF, NACA, NACC1, NADK2, NAMPT, NAP1L1, NAPA, NARS1, NAT1, NAT10, NCBP1, NCBP2, NCCRP1, NCEH1, NCKAP1, NCOA5, NCOR2, NDUFA10, NDUFA13, NDUFA5, NDUFA6, NDUFA9, NDUFB10, NDUFB4, NDUFS1, NDUFS2, NDUFS3, NELFB, NELFCD, NELFE, NES, NF2, NFATC2, NFIC, NFS1, NFYC, NGDN, NIPSNAP1, NIPSNAP2, NKRF, NME1, NOA1, NOB1, NOL10, NOLC1, NONO, NOP2, NOP56, NOP58, NOSIP, NPEPPS, NPLOC4, NPM1, NSDHL, NSF, NSFL1C, NSRP1, NSUN2, NSUN5, NTPCR, NUB1, NUBP2, NUCB1, NUCB2, NUCLEOLIN, NUDT21, NUFIP2, NUMA1, NUMB, NUP133, NUP153, NUP155, NUP205, NUP93, NXF1, NXN, OAT, OBSCN, OCIAD1, OCRL, OGDH, OLA1, OPA1, OSBPL3, OSBPL8, OSBPL9, OSTC, OTUD4, OXSR1, P3H2, P3H3, P3H4, P4HA1, P4HB, PABPC1, PABPC4, PABPN1, PACSIN2, PACSIN3, PADI2, PAIP1, PALM2AKAP2, PALS1, PAM16, PANK4, PARD3, PARP1, PARP9, PATJ, PBX2, PBXIP1, PC, PCBP1, PCBP2, PCCA, PCCB, PCF11, PCNA, PCYT1A, PDAP1, PDCD4, PDCD6IP, PDHB, PDHX, PDIA6, PDLIM5, PDLIM7, PDP1, PDS5A, PDS5B, PELO, PEX1, PFKL, PFKM, PFKP, PFN2, PGAM5, PGM5, PHAX, PHB1, PHB2, PHF6, PHGDH, PHLDB2, PI4KA, PICALM, PIGK, PIGR, PIP, PKM, PKN2, PKP1, PKP2, PLAA, PLCB3, PLD3, PLEC, PLEKHA5, PLEKHA6, PLOD1, PLOD3, PMPCB, PNKP, POF1B, POLD1, POLDIP3, POLR1F, POLR1G, POLR2A, POLR2B, POLR2C, POLR2E, PON2, PPA1, PPFIA1, PPFIBP1, PPHLN1, PPIA, PPIB, PPIL1, PPIL2, PPIL4, PPL, PPM1G, PPME1, PPP1CA, PPP1CB, PPP1CC, PPP1R10, PPP1R12A, PPP1R13L, PPP1R18, PPP1R9B, PPP2CB, PPP2R1A, PPP2R2C, PPP4R1, PPP6R3, PQBP1, PRC1, PRCC, PRDX1, PRDX2, PRDX4, PREB, PRH1, PRIM2, PRKAA1, PRKCI, PRKD2, PRKDC, PRMT1, PRMT5, PRORP, PRP4K, PRPF19, PRPF3, PRPF31, PRPF38A, PRPF4, PRPF40A, PRPF6, PRPF8, PRPS1L1, PRR4, PRRC2A, PRRC2B, PRXL2A, PSIP1, PSMA2, PSMA4, PSMA6, PSMA7, PSMB4, PSMC1, PSMC2, PSMC3, PSMC4, PSMC5, PSMD2, PSMD3, PSMD4, PSME1, PSME3, PSPC1, PTBP1, PTBP3, PTCD1, PTCD3, PTGES2, PTK2, PTPN1, PTPN11, PTPN13, PTPN14, PTPN6, PTPRF, PTRH2, PUF60, PUM1, PURA, PURB, PXN, QARS1, QPCTL, QSOX2, RAB10, RAB11FIP1, RAB13, RAB14, RAB18, RAB1B, RAB25, RAB36, RAB3GAP1, RAB3GAP2, RAB5C, RAB6B, RAB8A, RAB9A, RABL3, RAC1, RAC2, RACK1, RAD23A, RAF1, RAI14, RALA, RALB, RALY, RAMAC, RAN, RANBP1, RANBP2, RANGAP1, RAP1A, RARS1, RAVER1, RBBP4, RBBP5, RBBP6, RBFOX2, RBM10, RBM12B, RBM14, RBM15, RBM17, RBM22, RBM25, RBM26, RBM27, RBM3, RBM33, RBM39, RBM4, RBM42, RBM47, RBM4B, RBM5, RBM6, RBM7, RBMS1, RBMS2, RBMX, RCC2, RCN1, RCN2, RDX, RECQL, REL, RFC1, RFC2, RFC3, RFC4, RFC5, RFX5, RFXAP, RHOG, RHOT1, RHOT2, RIF1, RIOK1, RIPK1, RNASE7, RNGTT, RNMT, RO60, RP2, RP9, RPA1, RPA2, RPA3, RPAP3, RPL10, RPL10A, RPL11, RPL12, RPL13, RPL13A, RPL14, RPL15, RPL17, RPL18, RPL18A, RPL19, RPL21, RPL22, RPL23, RPL23A, RPL24, RPL26, RPL27, RPL27A, RPL29, RPL3, RPL30, RPL31, RPL34, RPL35, RPL35A, RPL37A, RPL38, RPL39, RPL4, RPL5, RPL6, RPL7, RPL7A, RPL8, RPL9, RPLP0, RPLP2, RPN1, RPN2, RPRD2, RPS10, RPS11, RPS13, RPS14, RPS15, RPS15A, RPS16, RPS17, RPS18, RPS19, RPS2, RPS20, RPS21, RPS23, RPS24, RPS25, RPS26, RPS27, RPS27L, RPS28, RPS3, RPS3A, RPS4X, RPS5, RPS6, RPS6KA4, RPS6KB1, RPS7, RPS8, RPS9, RPSA, RPTOR, RRAGC, RRAS2, RRBP1, RRP9, RSL1D1, RTCB, RTRAF, RUNX1, RUVBL1, RUVBL2, S100A10, S100A7, S100A8, S100A9, SAFB, SAFB2, SAMD4B, SAMHD1, SARNP, SARS2, SART1, SART3, SBSN, SCAMP3, SCCPDH, SCP2, SCRIB, SCYL1, SDF4, SDHA, SDHB, SEC11A, SEC16A, SEC22B, SEC23A, SEC23IP, SEC24C, SEC31A, SEC61A1, SEC61B, SEC61G, SEC63, SEPTIN10, SEPTIN11, SEPTIN2, SEPTIN5, SEPTIN7, SEPTIN9, SERBP1, SERPINB12, SERPINB3, SERPINH1, SET, SF1, SF3A1, SF3A3, SF3B1, SF3B2, SF3B3, SF3B4, SFN, SFPQ, SFSWAP, SFXN1, SFXN2, SFXN3, SGPL1, SH2D4A, SH3BP4, SH3GL1, SHCBP1, SKIC2, SLAIN2, SLC12A4, SLC16A1, SLC16A3, SLC1A3, SLC1A5, SLC25A1, SLC25A10, SLC25A11, SLC25A12, SLC25A13, SLC25A18, SLC25A24, SLC25A3, SLC25A35, SLC25A5, SLC25A6, SLC27A4, SLC2A1, SLC35B2, SLC39A7, SLC3A2, SLC4A1AP, SLIRP, SLU7, SMAD2, SMARCA5, SMARCB1, SMARCC2, SMARCE1, SMC1A, SMC2, SMC4, SMCHD1, SMNDC1, SMPD4, SMR3B, SMU1, SNRNP200, SNRNP40, SNRNP70, SNRPA, SNRPA1, SNRPB, SNRPD1, SNRPD2, SNRPD3, SNRPE, SNRPG, SNU13, SNW1, SNX18, SNX6, SNX8, SNX9, SOX15, SOX17, SP1, SPEN, SPTAN1, SPTBN1, SPTLC1, SQSTM1, SRGAP2, SRM, SRP14, SRP54, SRP68, SRP72, SRP9, SRPK2, SRPRA, SRPRB, SRRM1, SRRT, SRSF1, SRSF10, SRSF11, SRSF3, SRSF5, SRSF6, SRSF7, SRSF8, SRSF9, SSB, SSBP1, SSH3, SSR1, SSR3, SSR4, STAM, STAT1, STAT2, STATH, STAU1, STEEP1, STIM1, STIP1, STK25, STK3, STK4, STOML2, STON2, STRAP, STRBP, STT3B, SUB1, SUGP1, SUGP2, SUGT1, SUN2, SUPT4H1, SUPT5H, SUPT6H, SUPV3L1, SYNCRIP, TACC1, TADA2B, TAF15, TAGLN2, TAOK1, TAP2, TARDBP, TARS1, TARS2, TAX1BP1, TBCB, TBK1, TBL1XR1, TCERG1, TCOF1, TCP1, TEAD1, TEAD4, TECR, TES, TFAM, TFAP2B, TFAP2D, TFB2M, TFCP2, TFDP1, TFG, TFIP11, TFRC, TGM1, TGM2, TGM3, THBS1, THOC1, THRAP3, THUMPD3, TIA1, TIAL1, TIMM29, TIMM50, TIMMDC1, TJP1, TJP2, TJP3, TLN1, TMCO1, TMED10, TMEM106B, TMEM126A, TMEM214, TMEM33, TMEM41B, TMEM43, TMPO, TNPO1, TNRC6B, TNS3, TOM1, TOMM20, TOMM34, TOP1, TOP2A, TOP2B, TOP3A, TOX4, TPD52L1, TPD52L2, TPI1, TPM1, TPM3, TPM4, TPX2, TRA2A, TRA2B, TRAP1, TREX1, TRIM25, TRIM28, TRIM29, TRIM4, TRIM41, TRIOBP, TRIP13, TRIP4, TRIP6, TRMT10C, TRMT2A, TSG101, TSLIG3A, TSLIG3B, TSR1, TSSK4, TST, TTC4, TUBA1A, TUBA1C, TUBA4A, TUBB, TUBB2A, TUBB3, TUBB4A, TUBB4B, TUBB6, TUBG1, TUFM, TXLNA, TXN, TXNIP, U2AF1, U2AF2, U2SURP, UACA, UBA52, UBAC2, UBAP2, UBAP2L, UBP1, UFD1, UFL1, UGDH, UGGT1, UHRF1, UMPS, UPF1, UPF3B, UQCRC2, URGCP, USP10, USP13, USP4, USP48, USP5, USP7, USP9Y, UTP14A, VAPA, VAPB, VARS1, VCP, VDAC1, VDAC2, VIM, VPS16, VPS45, WBP11, WBP4, WDCP, WDHD1, WDR5, WDR82, WIZ, WRNIP1, XIAP, XPO1, XPO5, XPOT, XPR1, XRCC1, XRCC5, XRCC6, XRN2, YAP1, YBX1, YBX3, YES1, YIPF5, YLPM1, YME1L1, YTHDC1, YTHDF1, YTHDF2, YTHDF3, YWHAB, YWHAE, YWHAG, YWHAQ, YWHAZ, YY1, ZBTB7B, ZC3H18, ZC3H4, ZC3HAV1, ZCCHC8, ZFR, ZFYVE19, ZG16B, ZGPAT, ZNF143, ZNF185, ZNF207, ZNF326, ZNF609, ZNF622, ZNF638, ZNF787
